Paper: PMC3477050
Gene lists read by software from the paper's tables and supplementary files (Rummagene). Names were converted to human gene symbols, whatever the organism studied; row order is not kept.

Column: 1750-2187-7-12.nxml--BH3_only_pro-apoptotic_proteins
Caption: evade cell death through apoptosis being recognised as one of the hallmarks of cancer [**1**]  BCL-2 family proteinsActivatorsBIMBIDPUMASensitizersNOXABADBMFHRKBIKBNIP3
Genes (9): BMF, BIK, BAD, HRK, BID, BBC3, BNIP3, PMAIP1, BCL2L11
